Paper: PMC12238422
Source: Rummagene, which extracts columns of genes from supplementary tables. Genes are given as human symbols even where the study used another organism, and not in the table's order.

Column: 44446_2025_Article_23.nxml-Table_1-Angiogenesis_Wound_healing_related_genes
Genes (18): ANGPTL4 AXL CCL20 CDKN1B DCN DKK1 DLL1 ENG ERBB2 FOXA2 FOXO1 GRN HMOX1 IL18 PDGFA SERPINE1 SNAI1 VEGFA
